Paper: PMC11954594
Gene lists read by software from the paper's tables and supplementary files (Rummagene). Names were converted to human gene symbols, whatever the organism studied; row order is not kept.

Column: evaf043.nxml-Table_3-Gene_symbol
Genes (10): SLITRK6, TFAP2B, VGLL4, KIF2B, WWOX, CCSER1, SYNDIG1, ARHGAP15, PKHD1, LINGO2
